Paper: PMC6457053
Source: Rummagene, which extracts columns of genes from supplementary tables. Genes are given as human symbols even where the study used another organism, and not in the table's order.

Column: ad-10-2-367.nxml--SASP_Factors
Caption: produce a senescence-associated (SA) secretome, commonly referred to as the senescence-associated secretory phenotype (SASP) (**Table 1**)  Proinflammatory SA secretome in senescent cells, aged tissues, and human tissuesCytokines, chemokines, and regulatorsIL-1αIL-1βIL-6IL-7IL-13IL1R1IL11IL15IL6RIL27RαIL2RAIL-8GRO-α (CXCL1)GRO-β (CXCL2)GRO-γ (CXCL3)MCP-1 (CCL2)MCP-2MIP-1α (CCL3)MIP-3αTNF-αTNF-βsTNFRI(TNFRSF1B)OPG(TNFRSF11B)Other proinflammatory factorsMMP1MMP3MMP10MMP12MMP13MMP14TIMP1iNOSIGFBP2IGFBP3IGFBP6HGFEGFRFASReference
Genes (22): IL6 IL11 IL7 IL6R HGF MMP1 MMP14 IGFBP3 EGFR MMP12 MMP13 MMP10 IL15 TIMP1 FAS IGFBP6 IL13 MMP3 IL1R1 IL2RA CCL8 IGFBP2
